Gene lists read by software from the paper's tables and supplementary files (Rummagene). Names were converted to human gene symbols, whatever the organism studied; row order is not kept.

Genes (13): APOH, FLT1, CRP, IL6, TNFSF14, IL17A, HIF1A, ADA, AGTR1, TNF, PGF, ENG, IDO1
Column: 12920_2017_286_MOESM1_ESM.docx-0-Primary_Gene
Caption: full analysis of the genes in each group can be found in Additional file **1**  Identification of pathogenic genes. The file comprises the literature and several observations considered for the selection of our pathogenic gene list. (DOCX 86 kb)

Genes (23): ICOS, MTHFR, HLA-G, CD28, F2, CYP11B2, AGT, PPARG, IFNG, F5, CTLA4, MMP9, MBL2, TGFB1, ANGPT1, LEPR, IL6, ICAM1, ACE, IL10, TNF, KIR3DL2, THBD
Column: 12920_2017_286_MOESM1_ESM.docx-1-Gene

Genes (21): NOS3, VEGFA, APOE, DIO1, CX3CR1, ESR1, RGS2, CYBA, LEP, GNB3, EPHX1, SELE, SERPINA1, DBH, ADIPOQ, AGTR1, SCNN1B, COMT, SOD3, SELP, FAS
Column: 12920_2017_286_MOESM1_ESM.docx-1-Gene_1

Genes (474): COL5A1, GSTM1, TGFBR3, BCL2A1, FDX1, HGS, HLA-B, PRKDC, HIF1A, HGF, RBP4, AQP9, ST13, HLA-DPA1, ACVRL1, IL4, EDNRA, BMAL1, MPO, AKT1, GSTT1, KIR2DL4, HLA-DQB1, HECW1, GRPEL2, KITLG, PLG, GLRX, IL3, INSR, MAPK3, FSTL3, HLA-DRB1, SOD1, CD28, LGALS13, SERPINB8, IRS1, ADA, GH2, MMP7, MMP3, AGTRAP, F2RL2, IL1R2, HPN, IL1B, FST, LGALS1, VEGFA, CALCA, PTGES3, PROS1, CXCL8, MIF, COL4A2, IL2RA, ENPP1, PTX3, FCGR2B, ESR2, ECE1, ADRB2, KIR2DL1, IFNGR1, IDE, TGFB2, S100B, ANGPT2, HMOX2, FGFR4, TDO2, MAS1, NFKB1, PON1, INHA, RASGRF1, PLAT, VEGFD, APOA1, ERCC2, APOE, IDO1, PLCG1, LTF, IL9R, AMBP, TGFBR1, SIGLEC6, THBS1, SLC1A5, TEK, IFNGR2, STAT1, FABP4, GNB3, SEMA6A, SLC9A3, MMP10, THBD, FGFR3, ROCK2, ATP1A1, MMP8, ACVR1B, ANGPT1, FGF2, TLR3, PRCP, TLR2, IL1RN, PROK1, BTC, NRP2, CCR5, OXTR, HADHA, C3, GRK3, KLRD1, TLR4, IGF1R, RGS2, PLCG2, STUB1, HLA-A, MMP17, IL5, SELL, HBEGF, EGFR, INHBC, SCNN1B, CCL2, COMT, MTHFR, GGCX, LPA, SELE, CFH, RAMP2, PF4, PREP, INS, SLC6A4, GDF15, GNAQ, AKR7A2, MMP16, TP53, COL1A1, PAPPA, TIMP2, IL6ST, ERAP1, HP, NEDD4L, F13A1, LAMA1, ITGAM, OLR1, STAT3, CRHBP, CST3, PRG2, FGF4, CXCR1, APOH, IL6R, LTA, FLT4, ESR1, COL3A1, IGF2, JAK2, ENPEP, SCNN1G, IL10RA, CBS, ACVR2B, IL1R1, MYC, APEX1, PIK3R1, ALOX5, CTRL, SERPINC1, F12, TGFBR2, CSF2, TGFB1, ST8SIA4, COL4A1, MAPK1, MMRN1, PRKCQ, AR, STOX1, TGFB3, RPS6KB1, CYP11B1, TYRO3, SERPINA3, TACR1, F2RL3, GHRL, F2, VCAM1, AGER, NOD2, F7, NAMPT, HTRA3, CRH, XRCC1, FCER1G, FSHR, FAS, CXCL1, TIMP3, IL1A, TAC1, AGTR2, SPP1, HLA-E, PROC, IFNG, CDH1, VDR, LRP8, TBXA2R, NPY, VEGFC, PLAU, BOK, CCL5, MET, CMA1, PAPPA2, IL2, ADAMTS13, MMP2, PPARG, ITGA2B, SCARF1, CFI, MMP11, FKBP4, IL13RA2, ERBB4, PPBP, ADIPOQ, RIOK2, CCN2, MBL2, CD4, LILRB2, CTSG, GHR, NR1H2, GNAS, GCM1, HLA-DQA1, NQO1, STAT5A, TACR3, FASLG, MAPK8, KLKB1, COL18A1, REN, F3, LRIF1, HSD11B2, COL4A3, TNFRSF11B, INHBA, SRC, TNR, IL10, SOD3, BDKRB2, KLK2, TH, ERVW-1, LEPR, INHBB, IGF1, BCL2, GP1BA, PTGIR, RELA, HTR2A, LIPE, LEP, ACVR2A, CCR2, TGFA, NOS3, F5, ADORA2B, B2M, ERAP2, KIR3DL3, MMP14, SLC22A5, DDAH1, CASP3, ENG, TAP1, FGB, CETP, UTS2, LPL, APLN, AGT, PPARA, CRHR1, HSPA4, ITGA5, COL4A6, FLT1, PLAC1, WWP2, GADD45A, CAPN10, AGTR1, HLA-C, NPPA, SOD2, KIR3DL1, CPB2, F2R, KNG1, JAK1, EDN1, CD40LG, CGA, DDX3X, F9, KDR, TNFRSF1B, NEDD4, IL5RA, CSF1, PROZ, NR3C1, SHC1, PDIA3, CXCR2, CD247, PYGM, F13B, MMP1, KIR3DL2, CYBA, F10, NRP1, EDNRB, GNA11, PTGS2, CDH5, ELN, HADHB, PDGFB, SERPINE1, MMP15, ELANE, EPHB2, IL18, SCNN1A, SOCS3, SPARC, CRHR2, NOSIP, TNFRSF8, RASSF1, IL13, CXCL10, TFPI, ICAM1, IL12B, RXRA, ANXA5, HSPA1A, ADRB3, HSP90AA1, KISS1, VCAN, LIPC, LNPEP, VWF, FLNA, CDKN1C, TAP2, RASA1, IGFBP7, AHSG, TSHR, MMP13, DRD4, ACE2, DUSP1, COL4A5, APOL5, WWP1, F11, CCN1, PGF, COL1A2, IGFBP3, IGFBP5, ITCH, PTGS1, EPHX1, TNF, DMWD, HGFAC, ADM, TAC3, CGB3, C4BPB, TRIM24, IL4R, NOS1, VEGFB, SERPIND1, SCNN1D, ITGB3, CYP1A1, IGFBP1, FN1, NR3C2, NPHS1, F8, SERPINA5, APOB, NOS2, HMOX1, DHFR, EGF, CRP, ADAM12, CYP11B2, ACVR1, CD14, IL3RA, CORIN, SELP, DDIT4, COL2A1, MMP9, HLA-G, IL6, TACR2, TAPBP, CTLA4, KIR2DL3, CP, CLU, ATP6AP2, HLA-F, COL4A4, FGA, PLAUR, TIMP1, FGF1, CALR, GUCY1B1, POMC, ACE, GRK4, TNFRSF1A, GSTP1
Column: 12920_2017_286_MOESM3_ESM.xlsx-Prioritized_Gene_List-GENE_SYMBOL
Caption: list as well as their scores and ranking can be found in Additional file **3**  Prioritized genes. The file comprises our final prioritized genes as well as the consensus score. (XLSX 28 kb)

Genes (356): ATP1A1, COL18A1, PPARG, SOD3, COL5A1, PROC, NOS1, DUSP1, FAS, FGF1, PGF, PF4, PAPPA, SERPINE1, PROZ, BTC, TLR4, ERCC2, AGER, LTA, TEK, AGTR1, LPL, IFNGR1, NR3C1, PROS1, VCAN, XRCC1, KNG1, IL10, STAT5A, F2, ITCH, TBXA2R, GHR, PTGS1, MMP10, IGFBP1, FCER1G, IL2, PLG, TAC3, POMC, IL13, KLKB1, LIPC, MMP1, MMP2, GGCX, MMP16, CST3, COL2A1, AR, TGFB3, PRKCQ, LAMA1, REN, HLA-DRB1, C3, SCNN1D, S100B, F3, MMP3, SELP, SCNN1G, SELE, TLR2, HIF1A, TGFB2, FST, PTGIR, IGF1R, EGF, HLA-B, CRH, MMRN1, GHRL, CYP1A1, PTGS2, B2M, SHC1, ATP6AP2, ERAP2, DDIT4, BDKRB2, ALOX5, EDN1, LEPR, F2RL3, GNA11, IL6, CCR2, FN1, CFI, HGS, TLR3, IL1B, GNAS, INHA, CAPN10, IL1R2, PLCG1, HSPA4, CALCA, IGFBP3, IL3, LPA, VEGFD, CXCL1, SCNN1B, ACE, HLA-DQB1, LRP8, FGA, VEGFC, IL2RA, VEGFB, HSD11B2, CXCL10, F7, ITGAM, HP, IDO1, HADHA, BCL2A1, TGFB1, STAT1, TIMP3, AGT, FCGR2B, F11, PRKDC, SERPINA5, IDE, CYBA, SOD2, INHBC, COMT, ROCK2, TACR3, F12, CLU, MAPK3, IFNGR2, NOD2, IGFBP7, HBEGF, KITLG, NR1H2, IL1R1, IL1A, NOS2, ITGA2B, TACR1, TGFBR1, RELA, SIGLEC6, CSF1, COL4A4, ERBB4, PLCG2, TNF, F2RL2, PRCP, COL4A3, TNFRSF1B, IGFBP5, ENPP1, COL4A2, VEGFA, COL4A1, BMAL1, SPP1, HTR2A, MMP9, APOE, CCR5, FABP4, CFH, CXCR1, HLA-C, CASP3, JAK1, RXRA, SERPINC1, BCL2, IL18, INHBA, INS, NOS3, F13B, HLA-A, CSF2, TGFA, IRS1, GSTM1, PLAU, COL3A1, ITGA5, CTLA4, CDKN1C, IL5, NQO1, CRHR1, IL5RA, PDGFB, ITGB3, HSP90AA1, MMP13, ACVR2A, MAPK8, TSHR, ADM, CXCR2, FLT4, CCN2, GNAQ, AGTR2, EDNRB, HMOX2, GRK4, CYP11B1, IFNG, FGFR4, ADRB3, SCNN1A, MMP7, RPS6KB1, IGF1, GRPEL2, VDR, MMP15, ACVR1, STAT3, APOA1, TIMP2, GSTP1, EGFR, ICAM1, PPARA, ADIPOQ, ACVR2B, LEP, ESR1, SELL, FLT1, TP53, JAK2, CCN1, AKT1, ELANE, MET, MYC, IL3RA, MMP14, HSPA1A, INSR, SOD1, F13A1, CCL5, GRK3, COL4A5, COL4A6, ADORA2B, PROK1, SOCS3, THBS1, CXCL8, RASSF1, HGF, NPY, RGS2, ADAMTS13, TACR2, NPHS1, PPBP, FSHR, NEDD4L, GH2, F10, CCL2, STUB1, PIK3R1, VWF, ERAP1, APOB, EPHX1, PDIA3, CD14, VCAM1, CYP11B2, CP, PAPPA2, KDR, FGFR3, FASLG, THBD, ANGPT1, NOSIP, IGF2, F2R, F5, CD28, CDH1, SRC, IL6ST, RASA1, ACVRL1, ADAM12, APLN, MAPK1, PTGES3, PLAUR, ERVW-1, IL1RN, CALR, KISS1, TRIM24, ADRB2, DDX3X, NR3C2, IL4, GADD45A, IL12B, COL1A2, CDH5, CRHR2, MTHFR, NFKB1, FGF2, CD247, INHBB, ACVR1B, ACE2, ESR2, IL6R, TAC1, OXTR, NRP2, ENG, KLK2, EPHB2, SPARC, CGA, CD40LG, OLR1, FGB, NRP1, GP1BA, HLA-E, EDNRA, MMP8, ANGPT2, NPPA, NEDD4, TGFBR2
Column: 12920_2017_286_MOESM4_ESM.xlsx-STRING_PE_NETWORK-Cuttoff_0_9
Caption: into more than 500 terms with an adjusted p-value <0.01 (considering FDR) (Additional file **4**)  Enrichment analysis. The file comprises all the enrichment analysis: gene ontology and metabolic pathways. (XLSX 292 kb)

Genes (352): CDH1, CRH, KIR2DL4, MMP11, BDKRB2, GSTT1, ACVR1, HLA-G, FCER1G, IL13RA2, SRC, FGB, TACR2, IL3, F2, SPARC, HMOX1, ERAP2, CCN2, CTLA4, SOCS3, CD247, INHBA, POMC, NR1H2, ST13, FLT1, TRIM24, C4BPB, F13B, CPB2, GNAS, EDN1, SELL, GP1BA, IL6R, GRK3, CST3, IDE, HGS, THBS1, CETP, IGFBP5, FABP4, F10, HLA-C, PTGES3, OXTR, KLRD1, KLKB1, F9, MMP2, TIMP3, PDGFB, TGFBR2, ADORA2B, VWF, BCL2, PPBP, LEPR, THBD, IL4, F2RL2, ADRB3, AR, CXCR1, ADM, IL2, F2R, TGFB2, ERBB4, SHC1, CXCL8, CDH5, CP, CD40LG, MMP15, FDX1, CFH, NRP1, FGFR3, SELE, ITGA2B, CXCR2, LGALS1, TIMP1, SCNN1B, TNR, PDIA3, IGF2, JAK1, MMP10, VEGFC, IL1B, CCL2, IL12B, FSTL3, INHBB, RASSF1, FGFR4, TAC3, RXRA, APOA1, KLK2, PTGS2, PLAT, INSR, GUCY1B1, TNF, LILRB2, TLR2, REN, PPARG, HLA-DQA1, JAK2, GHR, MPO, HLA-A, CCR5, STAT5A, BCL2A1, ELANE, RELA, SCARF1, DUSP1, CCN1, ENPEP, CSF2, EDNRB, MMP9, FN1, HSPA4, GSTM1, PON1, HIF1A, COL4A5, CLU, CTSG, GGCX, EDNRA, CALR, PLG, IL1R1, IGFBP1, TGFB1, COL1A1, LIPC, VCAN, RGS2, INHA, PLAUR, LIPE, IRS1, CCL5, APOE, IFNG, PAPPA2, SOD2, SOD1, FST, CD14, MMRN1, NEDD4, AKT1, APOH, DRD4, TGFBR1, CGA, AGTR1, FGF4, STUB1, FLT4, ITGB3, F3, TNFRSF1B, FKBP4, APLN, S100B, HSD11B2, NPPA, F13A1, ENPP1, APEX1, KNG1, PLCG2, PROS1, IL1RN, HGF, IL5RA, FAS, IL5, FGF1, CYBA, PROK1, ESR1, LTF, TAC1, LNPEP, KISS1, ACVR2B, EGF, SERPINC1, TGFBR3, CORIN, EPHX1, F5, TFPI, HBEGF, CCR2, AGER, IFNGR2, HSP90AA1, IGF1R, LEP, COL3A1, VEGFB, KIR2DL3, CALCA, TIMP2, APOB, PRKCQ, SERPINE1, PLCG1, GRPEL2, STAT1, SERPINA5, C3, CRHBP, PF4, XRCC1, SLC22A5, TGFB3, TGFA, IL4R, F2RL3, LPA, COL4A3, IL18, NOS3, GNA11, MMP3, CMA1, TNFRSF1A, RASA1, IGFBP3, CASP3, RPS6KB1, F12, IL2RA, AGT, EGFR, PTGIR, IL1A, FASLG, ACE, ADRB2, HADHB, ESR2, CXCL10, HLA-DRB1, CYP11B1, KIR2DL1, MAPK3, UTS2, F7, NOD2, ENG, ACVR2A, IL10RA, PIK3R1, SCNN1D, KITLG, CD4, FGA, NR3C1, PAPPA, NAMPT, IFNGR1, ACE2, ADAM12, MYC, MMP7, TACR1, MET, MMP14, KDR, FGF2, SCNN1A, IL6ST, IL3RA, CD28, ITGA5, SLC6A4, ANGPT2, INS, MMP1, COL5A1, ECE1, CRHR2, SERPIND1, MMP13, COL1A2, PRG2, WWP1, GNAQ, SLC9A3, GCM1, COL4A2, TP53, MMP8, CYP1A1, NPY, COL4A6, COL4A1, ICAM1, IL9R, LRP8, NFKB1, HTR2A, TACR3, VCAM1, TLR3, COMT, MAPK8, HLA-B, PPARA, TLR4, MAPK1, CRP, NRP2, NOS2, PROC, INHBC, STAT3, IL6, TSHR, MMP16, COL18A1, GDF15, ERAP1, IGF1, PLAU, COL2A1, TEK, LPL, VEGFA, GADD45A, SCNN1G, VEGFD, PRKDC, IGFBP7, SELP
Column: 12920_2017_286_MOESM4_ESM.xlsx-STRING_PE_NETWORK-Unnamed_1

Paper: PMC5549357
